Paper: PMC4726092 (part 5 of 13)
Gene lists read by software from the paper's tables and supplementary files (Rummagene). Names were converted to human gene symbols, whatever the organism studied; row order is not kept.

Column: srep19429-s4.xls-tchol-go-Unnamed_117
Caption: Supplementary dataset 3
Genes (69): EPHA4, NCSTN, CHRNA1, SLC25A4, TPCN2, GJA4, TAT, HCN4, DAXX, GDF9, CHRNG, RYK, NAGLU, FEZ1, MYO1B, HOXD9, ADORA3, TLR2, PIK3C2B, CLCN7, VAV2, CGA, THBS3, KIF3B, ITGAV, WNT4, GSS, MYPN, TCF21, USP46, NECTIN3, KCNH6, CDH15, EDNRA, THBS1, AKR1C1, CSN2, CATSPER2, GJC3, TSC1, ENPP1, AHSG, CAMKK2, GNAI2, GABRP, LAYN, GGA3, DAG1, NAGA, ANXA5, TMSB10, LIMK1, CCL21, SYNRG, ZNF703, SFRP1, LYN, EPS15, NF1, CCL5, KCNJ14, SRI, CALCA, ATAD1, RNPEP, ARHGEF11, CCKBR, PRKAR1B, C1QTNF8

Column: srep19429-s4.xls-tchol-go-Unnamed_118
Caption: Supplementary dataset 3
Genes (69): ADAMTS1, TSC2, GOT1, RRAD, GJD3, ADCY10, RTKN, INPP5B, DRD4, WNT5B, SLC27A1, PREX2, ACADL, CDK5, POSTN, NLRP3, CAV1, NEXN, C3, SLC39A2, NODAL, FREM3, SLC25A32, CAMK2A, KCNF1, GNMT, BAK1, PLEK, CACNB3, STK39, CHRNA1, BBS4, KCNE3, CD69, AGTRAP, CDH24, MYH7, GJA4, DRD2, IFNL1, MYOCD, SCNN1G, SRC, KIF13B, ADORA2A, EPHB3, TACR1, CACNG1, CNTNAP1, SFRP1, SLC27A5, QKI, IGFBP5, SLC2A8, RHOQ, ACE, ATAD1, ALS2CL, MMP2, CNGA4, DAP3, KCNH3, SNAP25, NR2E1, GABRA6, MYL6, STAT1, CAPZB, NPPB

Column: srep19429-s4.xls-tchol-go-Unnamed_119
Caption: Supplementary dataset 3
Genes (66): SYTL1, ACHE, RELL2, RGPD8, CCL2, GIPC1, MAMDC2, CACNA1E, KCNJ8, RDH10, DST, LTF, JPH3, SLC7A10, RGS18, SRF, FKBP4, FGFRL1, SLC17A4, STK24, SOD2, AP2S1, SCFD1, PRSS2, RAPGEF6, SEMA4F, SLC11A2, MARK2, KCNJ13, ADAP2, SPG7, PLEK, PKD2, SNCG, PSEN1, CDC42EP5, KCNN4, GYS2, TACR2, KCNC1, WDR62, ARHGEF17, LZTS1, IQGAP3, P2RX1, RHOA, PROX1, ZP3, LIPE, NIPAL1, TTYH2, FLNB, RASIP1, LIPG, PCDH18, BAG4, PLXNB1, SLC19A1, WNT5A, ACE, SLC39A2, IL33R, SELENOP, CAV1, KIF3B, EI24

Column: srep19429-s4.xls-tchol-go-Unnamed_120
Caption: Supplementary dataset 3
Genes (66): ARHGAP29, DYNLRB2, CLDN22, CAV1, MMP9, ENO1, KCNC3, BICDL2, SLC6A1, HSD11B2, THBS2, RUBCN, RHOBTB3, LIPG, COMT, CALR, BARX2, DRD3, SLC17A1, UCN, ABCA5, EHD4, TCF21, SIPA1L1, WDR45B, PPP2CA, DENND1A, KCNA3, TACR1, FGFBP3, ADAM2, DLGAP3, PLN, XIRP1, SEMA4C, MGP, NF2, KCNN4, SSTR2, ACY1, TMSB10, CHI3L1, SLC39A3, ARPC4, NECTIN3, SEMA4F, PROX1, KCNS2, OXT, ASIC1, SLC7A11, DCSTAMP, PTPA, NIPAL1, CTLA4, FOXA2, GRIA2, ARHGEF11, FZD4, RRAS, ADORA2A, IDO1, MYH3, HCN2, SHOC2, LHX5

Column: srep19429-s4.xls-tchol-go-Unnamed_121
Caption: Supplementary dataset 3
Genes (65): GUCY1A1, ANO9, SNX24, CDK5, MAP1B, MAST3, DYNC1LI2, KCNH6, KCNA5, NISCH, APC, P2RX2, CHRNA10, RAPGEFL1, STX1A, CLCNKA, PPP2CA, MPV17, HEXA, SLC30A1, ITPKA, CD3E, CDH3, SAV1, CEL, GIP, NLGN2, ASIC1, COMT, CREB3, WDR44, PMCH, HDLBP, YWHAZ, GPR12, FASLG, PSEN1, RALB, PLN, MMRN2, NET1, APOBR, GPHN, AGBL3, LMOD1, CRB3, AJUBA, ZC3H12D, BCAN, PFN2, NCKAP1L, OPHN1, DVL1, MINK1, CXCL12, PLXNB1, PCYOX1, TRPC1, SFRP1, SLC39A13, KCNE4, PDIA3, GLRX3, MARK2, PROX1

Column: srep19429-s4.xls-tchol-go-Unnamed_122
Caption: Supplementary dataset 3
Genes (63): PAPPA, DRD5, XIRP1, CD48, HOMER3, ANO1, DRD2, CDK5, PLEK, SOST, SYPL1, RASGRP4, CACNA1H, COL17A1, CRK, GNAI1, GABRA5, SRI, TRPV2, GABRG2, ITGAV, CACNG5, DNAJB6, SFTPA2, AQP1, MCOLN1, BCL6, NKX2-1, COMP, CGRRF1, PAPOLA, GNAI2, VAMP2, PDE1B, MYH14, HCRT, TNNI3, P2RX1, NF1, DRD4, CACNG8, KCNJ11, LIF, DCTN1, TPH1, RAB3IP, NTRK1, BBS4, PCDH10, CDKN2C, RAP1A, ADAMTS1, TIE1, SNX2, ANGPT1, CACNB3, INF2, CHRNB1, PSEN1, RRAS, ENPP1, STARD6, SLC30A1

Column: srep19429-s4.xls-tchol-go-Unnamed_123
Caption: Supplementary dataset 3
Genes (63): WDFY3, GAB2, PGLYRP1, ARPC4, HPGDS, CCL15, RAB3B, TRPV2, CAVIN4, SPHK1, HOXD10, DCN, KCNH3, RPS6KB1, GPSM2, CAMK1, CPT2, SNAP25, NTF3, NF1, PREX2, PLN, AAAS, GNB3, GIT1, YWHAB, ILK, SRGAP2, DRD3, CLIC3, DNM2, ITGB4, SNX18, GABRR3, WNT4, PICK1, HCK, APC, SIPA1L1, CROT, KCNJ13, XCR1, PFN1, KCNA7, SMAD5, VANGL2, GABRA4, CATSPER2, TLR9, BHLHA15, NAALADL1, SOS2, NISCH, CTH, ACE, OGA, NPTN, RYK, NRDC, KIF5B, NPNT, SCN9A, UNC13A

Column: srep19429-s4.xls-tchol-go-Unnamed_124
Caption: Supplementary dataset 3
Genes (62): KCNA3, NTF3, AVPR1A, FBXO2, ARHGEF2, PDE5A, TPH2, MYL6B, RHOU, GLRA1, DNAL4, GNB2, ARHGEF17, AVP, BHLHA15, SNAPIN, NDNF, ACTN3, ENPP1, ATAD1, CDH26, SLC17A3, CHRM3, APOF, DYRK3, NCKAP1L, BEST2, LILRB1, PKD2, SLC30A1, TBCE, DIXDC1, GABRR1, AMER2, EPHB3, RGS14, CACNG1, IL10, AQP1, CTNNB1, SEMA4F, ARPC2, ITGB7, PCOLCE, SMAD7, PRELP, KCNC3, NKX2-1, PLN, AGRN, CACNB1, TSC1, ACE, CCL19, CACNG8, BMP10, RGS20, GOT2, STXBP2, MARCKS, WT1, SLC6A17

Column: srep19429-s4.xls-tchol-go-Unnamed_125
Caption: Supplementary dataset 3
Genes (60): ANKRD2, HTR1F, RYK, DIAPH1, SLC12A1, SLC30A1, NDRG3, CCKBR, STRN4, ENKUR, ABRA, CD3E, HHEX, HSPA2, RSPO1, VPS4A, PTGER4, MYH7, CDC42EP5, CNDP1, RTKN, BMP10, BDKRB2, GBF1, PLA2G10, HYAL2, CCL23, SLC26A3, GJA1, CDHR5, MARK2, CRACR2B, SALL1, MAP1B, TSC1, KCNIP3, PKD2, TPCN1, LRRC4, NISCH, SCN1B, ANXA1, PLEKHA1, SIPA1L1, NR2E1, TLR2, ACHE, ATP1A2, CDH3, MYL7, CAMK2G, TESC, CACNA2D2, SLC30A5, ZACN, CACNA1H, CLN3, GNAQ, AP1S1, KRT19

Column: srep19429-s4.xls-tchol-go-Unnamed_126
Caption: Supplementary dataset 3
Genes (59): KNG1, CILK1, CTNNB1, P2RX3, SEMA4D, HTR1D, DYNLRB1, CACNA1E, MTMR6, LMLN, PLXNB1, SHARPIN, ATP2B1, CDC42EP5, TNNI2, PROX1, ACHE, CCR5, SH2D3C, APLP2, SLC27A2, OTOF, INPPL1, TLR2, RGS1, BCL6, CRK, CHRNA9, LGR4, APOH, CCL5, DRD5, AVPR1B, PTN, AP2B1, PRG2, SOS2, NMU, ROCK2, COL14A1, GRIN2C, CACNG8, ADRA2A, GATA6, TSC1, CDKN2AIP, SLC30A5, MET, SLC20A1, SLC6A15, CAMK2A, S100B, DLX1, TRADD, YWHAB, KCNE4, MYH7, LRPAP1, CLIP3

Column: srep19429-s4.xls-tchol-go-Unnamed_127
Caption: Supplementary dataset 3
Genes (60): P2RX4, CCL5, NHERF1, TNFRSF14, CHRNA9, CFHR4, ESR2, HCK, KCNE2, DCN, DRD5, MTPAP, RAB3GAP2, CLDN20, SOX17, SLC6A1, GAS1, BCAN, RGS14, COL6A3, ARHGDIB, FEZF2, GALR3, MYOCD, CLN3, KCNJ13, KCNJ8, ARV1, HMMR, DAG1, ADA2, MYO1B, BBC3, PACSIN1, RGS1, JPH3, IL12RB1, TP73, NF1, MMEL1, AQP6, DES, DNALI1, NR2E1, SLC25A22, CXCR4, ABCB6, NET1, FKBP1B, TBX4, KCNA5, FGD2, GRIA2, KCNG1, EDN3, CACNG1, MET, HTR2B, ARHGEF19, PIN1

Column: srep19429-s4.xls-tchol-go-Unnamed_128
Caption: Supplementary dataset 3
Genes (60): TBC1D10A, CCL21, ACVR1B, DRD4, PLTP, TACR1, CDKN1B, APC, PIF1, SNAI1, EDNRA, TNFAIP6, CLSTN1, RALBP1, PKN1, GIMAP5, MYORG, KCNJ13, SNAI2, ADRA2C, CALB1, CHRND, TAC3, KCNE2, TCN2, ATP1A2, ASTL, MTTP, CDKN2A, ARPC2, GCSAM, RGS16, SLC36A4, MYO1G, GLRA1, KCNIP2, HSPA8, STRN, UCN, COLEC11, RAB26, F2RL1, ACHE, HCN3, SLC8B1, NMUR2, PAK1, CCR5, TLR2, APOH, NOXO1, TRPV2, TPCN1, MDK, NF1, GRIN3B, CDK5, PMCH, AAMP, CTNNB1

Column: srep19429-s4.xls-tchol-go-Unnamed_129
Caption: Supplementary dataset 3
Genes (60): CCL2, SLC38A2, MAP1B, IDO1, SDCBP, BMP4, ADD3, KCNA3, NIPA2, PLIN2, IL12RB1, P2RX4, DLG4, CNTNAP1, RIC8B, VWA1, KCNS1, SLC11A2, TLX2, MYOF, NDST2, CCL21, CAMK2A, ADAMTS1, CCR5, NUMBL, NKX2-8, MYOG, NCKAP1L, DSG3, CDC42EP5, SYT10, MSH2, LTC4S, AKR1C1, CPLX4, PSEN1, JPH4, LIPH, F2RL3, FGFR1, KIFC3, KCNA7, ALS2CL, CHRNG, KIF3A, CHRNB1, RNPEPL1, MPO, TPCN2, CNR1, MYL2, PHF12, ITGA2B, WASL, SLC22A11, HYAL2, HTR3E, ARPC5, PML

Column: srep19429-s4.xls-tchol-go-Unnamed_130
Caption: Supplementary dataset 3
Genes (59): CEACAM1, LIN7C, SOX17, RANBP1, SMAD7, NID1, GLRA1, BHLHE40, GNAI2, GCLC, CAMKK1, ARHGEF1, ROCK2, CHRNA6, SPRR4, FOXF1, TOMM40, LAMC3, AQP2, TP53TG5, HOXA7, FEZF1, LYN, PAK1, F11, TLR2, GLRB, ADAM2, ADAP2, XCL1, SLC34A1, TNFRSF4, ARHGEF2, SLC27A5, GIMAP5, KCNA5, CCL2, MMP8, FKBP1B, CAPN3, TULP3, APOC1, NIPA1, VANGL2, FBXO8, SNX18, FMO3, DRD3, CALB1, PSEN1, TCF21, CD9, NMS, GRIN3B, PDZK1, CHRND, DNAI1, GRK2, SPRY2

Column: srep19429-s4.xls-tchol-go-Unnamed_131
Caption: Supplementary dataset 3
Genes (57): SLC17A7, EIF2AK3, CTNNB1, SSH2, WNT5A, KIF2C, CCL21, IL2RA, LIPG, DLX2, PKD2, USP6, GABRP, HYAL1, RASA3, TCHP, PARD6A, FOXD3, ARHGEF11, HTR2B, EGFL7, ZAP70, NKX2-1, CHRNB1, DLG4, RAPGEF6, DPYSL3, CHRNG, RNF146, GIPC1, APOE, SFRP1, FFAR1, ZNF146, ARHGEF19, MMP2, BEST4, RIT1, HEXB, DYRK1B, PCDH12, CHERP, TAMALIN, CHRM4, CLASP1, UNC13A, SLC30A4, PLD2, LMAN1, CEBPA, KCNQ4, CDK5, SPHK1, MMP24, CFL1, ITGA6, CACNG8

Column: srep19429-s4.xls-tchol-go-Unnamed_132
Caption: Supplementary dataset 3
Genes (53): SLC12A1, CDH16, SRF, ARHGAP29, STX1A, GCG, NIPA2, TTYH3, CCL3, CAMK2N1, PALMD, CDKN2A, F2RL1, RASGRP2, LPL, CACNG8, SSH3, SPN, JADE1, MBNL1, ABCA5, NISCH, GABRA5, GRIN3B, COL12A1, DYNC1LI1, CHRNA6, SLC25A20, KCNQ4, NEB, PDE1B, CDC42EP2, LHX1, KCNIP2, SFTPA1, ATAD1, MAP3K7, CLDN1, TLE6, STAMBP, RAB14, HCN3, CACNB3, IL18, SMAD4, ADAMTS1, PARK7, NTF3, CD8B, SIPA1, FNIP1, CTNNB1, SOD2

Column: srep19429-s4.xls-tchol-go-Unnamed_133
Caption: Supplementary dataset 3
Genes (56): CDC42EP2, HBEGF, NIPA1, MET, RGS14, LGR4, C1GALT1, SOD1, MAPK8IP2, NET1, APOBR, SLC30A1, SFRP1, AIMP2, HTR2B, MAMDC2, RASGEF1A, MAP2K2, ARPC5, P2RX1, OMA1, EXOC3L1, COL21A1, DLG4, NR2E1, KCNJ14, KCNJ10, SLC18A3, KCNA7, SLC25A15, FAIM2, SLC11A2, MYO3A, RPS6KB1, RAB5B, PDXP, PCDH20, ATP8B3, GABRR3, ADPRHL1, KIF2A, PCTP, MYH3, SNX16, PDPK1, ITGA2B, MDK, KCNJ9, RASD2, DIABLO, AHSG, ING4, GABRP, LIMK1, WNK2, PLEC

Column: srep19429-s4.xls-tchol-go-Unnamed_134
Caption: Supplementary dataset 3
Genes (54): AMFR, CRP, SMAD7, HNF1A, HIP1R, OBSL1, TNFRSF12A, ELANE, FKBP1B, ADAMTS1, SLC39A1, DRD4, SNX17, SFRP1, CHIT1, LAMB4, TAL1, RHOA, PHKG1, GRIN3B, KCNF1, CAPN3, UNC13A, IP6K2, CR2, FEZF2, SLC30A4, GDF11, SP3, KCTD12, PAK1, ITGA6, BNIP2, CDHR4, KRT14, CYTH4, SLC25A3, VTN, KIF3B, AKAP12, KCNS3, ALS2CL, NMU, YWHAZ, LAP3, ACHE, DCN, RGS14, SEMA4F, S100B, KIF1C, GLRA1, NEB, HSPB1

Column: srep19429-s4.xls-tchol-go-Unnamed_135
Caption: Supplementary dataset 3
Genes (50): LIPG, ARHGAP35, HDAC7, ATP1A2, CYP27B1, KCNC1, NF1, EPO, STX6, P2RY12, CHRNB1, RTKN, CAV1, SSH2, ACVR1B, PPM1E, SLC26A1, ITGAD, FGF4, SEMA3C, ALB, SALL1, PCDHB1, ARRB2, SMAD4, PKD2, MCU, PPP1R1B, MARK2, GRIK5, STRN4, SLC24A5, SLC6A1, ERCC2, ATAD1, CSNK1G2, HYAL2, SLC27A6, GAS6, MAPK8IP2, CROT, CCL3, NCKAP1L, BCAN, ACVR2B, P2RX2, CPO, OGDH, CST3, SNX33

Column: srep19429-s4.xls-tchol-go-Unnamed_136
Caption: Supplementary dataset 3
Genes (49): FOXD1, SLC11A2, MYO1B, MUC17, TPT1, PLEKHA4, RGPD8, CHST10, SLC30A9, KCNMB4, HERC1, NLGN2, DYNLT1, PCDHB5, GJD2, GAS6, ADORA2A, ACHE, DST, INPPL1, ARHGEF19, SFRP1, CPLANE2, STK3, CAPRIN1, CDC42EP2, UCN, SLC22A6, CAPZA2, FOXA2, ILK, UQCRQ, CHUK, APOF, LGI4, CHMP1A, PMCH, BDKRB2, BEST3, SLC17A8, CALCA, ALOX15B, HDGF, PROX1, PTN, CLIC6, OSBPL2, HYAL2, PICK1

Column: srep19429-s4.xls-tchol-go-Unnamed_137
Caption: Supplementary dataset 3
Genes (48): PCDHB4, CDC42EP2, GLRB, LRFN1, TTL, CD8B, BSX, PLA2G10, MMP11, LIF, KCNJ10, GABRA5, CYP27B1, SP1, PPP2R1A, NID1, PPM1A, ADIPOQ, BMP10, NEUROD6, KNG1, MYL2, KCNS2, SNX32, CRK, BMP4, NPNT, DRD4, LRP10, ARHGEF18, ILK, RRAD, SLC17A7, CHRNE, BICDL2, COMP, PML, GALR3, PTPRC, DLGAP3, AFDN, PSEN1, PDXP, CTNNB1, SLC39A1, HCRT, CPLX4, ITGAV

Column: srep19429-s4.xls-tchol-go-Unnamed_138
Caption: Supplementary dataset 3
Genes (48): KLK8, AKT1, RASA2, ULK1, ANXA2, FOXD3, DVL1, BHLHE40, CLCNKA, P2RY2, MYLK3, LACRT, GIPC1, ITGA6, FGD2, MYOM1, MT3, CYSLTR1, MDK, DPCD, SLC27A2, CELSR3, EXOC1, CAMSAP3, CLN6, TP73, NOD2, MMP12, NEB, IGSF8, ENPP2, KCNJ10, CALM2, SLC4A9, NMUR2, MTNR1A, DRD3, MCU, BMP4, NBR1, SLC32A1, STK38L, MYL7, SNTB2, SERPINE1, GPHN, ARHGEF18, KCNK2

Column: srep19429-s4.xls-tchol-go-Unnamed_139
Caption: Supplementary dataset 3
Genes (48): TRPV2, LYN, ADORA2A, ACVR2B, GLRA1, CHRM4, EIF2AK3, P2RX3, SLC30A9, TBXT, MYL2, GABRA4, HCN1, CHN1, INF2, TBC1D15, DCN, COL17A1, PACSIN2, ZNRF2, COPS5, PTHLH, NECTIN4, CHRNA2, ENO1, SLC17A2, AVP, ESAM, TFAP2C, PTGER4, SMAD4, CFHR4, PTPRC, CLN3, CD59, SPNS1, STXBP5, ARHGAP33, KCNN4, SLC30A7, CNR1, FOXA2, MAPRE1, PPM1E, BDNF, PGM5, IL6, NKX2-5

Column: srep19429-s4.xls-tchol-go-Unnamed_140
Caption: Supplementary dataset 3
Genes (47): VDAC3, PAX6, SIRT1, BEST2, HACL1, PTPRC, SMAD7, PAX8, IDE, APOE, MYLK2, C1GALT1, DRD5, P2RX4, FKBP1B, NTF3, RAP1GDS1, GPAA1, CNN1, ADAMTS1, PCDHB2, GNB3, TAB1, ARHGAP35, TRMT1L, CCL11, KCNQ4, NPTN, HOMER3, CALB1, CAPZA2, PLEKHA7, CDK5, ARHGEF19, STXBP5, KCNN4, NDNF, ZP4, FGB, P2RX3, TNNC1, FIG4, SLC10A6, NF1, DRD4, SLC2A4, PLTP

Column: srep19429-s4.xls-tchol-go-Unnamed_141
Caption: Supplementary dataset 3
Genes (46): HYAL2, IL6, RCVRN, GABRA4, GDF11, SLC25A11, SRF, TWF2, PLIN2, SLC17A7, STON1, ERRFI1, SNAP25, DLG4, AVIL, KCNMB4, DLX5, NT5C1B, EIF2B4, EPHB3, SCGB3A1, GJA1, AMTN, STARD4, CEP97, AP1G1, MYL7, ILK, TPCN2, PFN1, IL10RB, PAX8, HCRT, SLC30A1, GIPC1, ACTC1, MT3, CACNG1, CANX, STX1A, PGLYRP4, FGD2, ADAM2, NLGN2, DLL1, CNP

Column: srep19429-s4.xls-tchol-go-Unnamed_142
Caption: Supplementary dataset 3
Genes (43): SALL1, FZD9, MYLK3, RPL29, ADIPOQ, LUM, DMD, CTH, SRGAP2, LATS1, TGFBR1, DLK1, DRD4, CTNNB1, STBD1, ID3, FFAR1, PIK3C2A, ARHGEF19, SLC26A6, ANGPT1, CXADR, KCNV1, LAP3, SLC30A7, CACNG8, NMU, NTF4, CCL5, EMX1, EPB41L5, SRF, SYT4, CACNA1E, RYK, IL12B, CCL8, CHRNA2, SEMA4F, CCL11, STARD5, APOC1, ARHGEF25

Column: srep19429-s4.xls-tchol-go-Unnamed_143
Caption: Supplementary dataset 3
Genes (44): CCL19, OXT, GATA6, KCNE2, CLTCL1, YWHAG, DDN, JPH4, KCNJ10, CEL, SLC30A10, MARCKS, ENG, ACTR3C, BCAN, F2RL1, PLXNB1, LRPAP1, ASPM, LRRC4, GAMT, FOXD1, EIF2B2, GABRA6, MYL5, TNNC1, MAN1A2, TWIST1, CLCN7, VPS36, BAK1, ULK1, P2RX4, ENO2, BMP4, ERMP1, SLC2A4, POU3F3, FXYD1, PARD6A, TIMP3, APOE, SGIP1, MAPK8IP2

Column: srep19429-s4.xls-tchol-go-Unnamed_144
Caption: Supplementary dataset 3
Genes (44): LIN7B, KCNK7, CALM2, ING1, NEUROD1, MYOD1, TSC2, ADIPOQ, PALS1, DCN, SFTPA1, APOE, PCP2, MYL12B, ADA2, CDC42EP2, KCNIP2, PTH1R, UBR4, YBEY, PHPT1, EXOC7, PTGER4, AMFR, PTN, SPNS2, BTG2, PIGU, ARG2, TPCN2, UCN, ZP3, GLRA1, GNAQ, F2, GABRG2, ODC1, LILRB1, S100B, NMUR2, AASDHPPT, RASSF9, MET, CDK5

Column: srep19429-s4.xls-tchol-go-Unnamed_145
Caption: Supplementary dataset 3
Genes (44): KDR, KCNA4, CCL11, AKT2, STX1B, EIF2B1, PSPH, ELANE, DNAJA3, GALR2, ACTN4, CSN2, DOC2B, CAMKV, APLP2, DCN, HSBP1, APOC2, MET, NLGN2, TNFAIP6, CPLX4, PPP1R1B, CD9, NF1, LTK, PALM, MT3, FHOD1, ATP8B3, SGPL1, HES1, MEP1A, GGT1, CCL8, SPN, ADRA2A, KCNS1, ARHGAP27, PTK2, TP73, SRF, MYLK2, XCL1

Column: srep19429-s4.xls-tchol-go-Unnamed_146
Caption: Supplementary dataset 3
Genes (41): FGB, TIMP4, BMP7, CACNG8, KCNMB4, RACGAP1, CLIC3, SLC30A10, CD244, NF1, AVIL, GRIA2, OPHN1, CYP11A1, CLSTN1, NCDN, TWF2, ARHGEF40, BHLHE40, MT3, CCM2, CHST10, LY96, TLX2, WNT7B, HNF1A, COL8A2, SLC9A1, ATP4A, CNTNAP1, TPM4, STK3, ACVR2B, ADORA2A, CPA5, CACNB3, NOD1, RSPO1, HPN, NEUROD2, LIPH

Column: srep19429-s4.xls-tchol-go-Unnamed_147
Caption: Supplementary dataset 3
Genes (41): NMUR2, OVOL1, TULP3, RGS14, PRG4, PAX8, SCN1B, STBD1, LATS1, CLDN23, APOE, P2RX1, GABRA5, ISLR2, INPP5J, PTPRC, RIPK1, WDR33, HCRT, COL11A1, ADD3, CCL24, PPP3CB, ERRFI1, MSTN, HDAC2, ACTN4, IDH1, AEBP1, XPNPEP3, SLC27A6, PLA2G4F, RGL4, MME, DRD4, GLRA1, ENO1, DAG1, CAMK2G, ANXA2, MLST8

Column: srep19429-s4.xls-tchol-go-Unnamed_148
Caption: Supplementary dataset 3
Genes (41): BMP4, ARHGEF5, LILRB2, DLL1, KCNQ4, HVCN1, KLK8, TAGAP, IRS1, CLDN15, HTR2B, UQCRC1, ATP11B, ANGPT2, IFNG, RGS14, TCAP, PHKG2, APOE, MYLK2, F11, PIAS3, CHRNB1, GABRR1, ATP8B3, TNFRSF12A, MDK, CCL24, NTF4, CREB3, SLC39A3, AVPR1A, COL11A1, OSBPL2, STX1A, AQP1, CSN2, CYTIP, FGF9, ACTA1, SYT8

Column: srep19429-s4.xls-tchol-go-Unnamed_149
Caption: Supplementary dataset 3
Genes (41): MFAP4, GRIN3B, AQP2, MYL9, ADPRH, RHOA, PLEC, FLNB, PF4, GLTP, HCRT, CAPRIN2, BMP2, SIN3B, ACTR3C, CCL11, BDNF, DPYSL3, TGFBR1, IFNG, OPHN1, LYN, ENG, LIN7C, LRP10, KCNN4, FOXA1, KCNQ4, ID3, KCNK16, METAP2, GATA2, VAMP2, ARHGEF5, GIPC1, NOD2, CACNB3, STX1A, DENND1A, ADIPOQ, MYL3

Column: srep19429-s4.xls-tchol-go-Unnamed_150
Caption: Supplementary dataset 3
Genes (41): MYLK2, IFNG, SLC39A13, CHRNE, AHSG, TGFBR1, TKT, GLRX3, GLRB, NPY5R, NMUR2, HNF1A, FKBP1B, MALL, CHRM4, TWF2, DAPK3, THBS1, FGFRL1, P2RX1, OGA, DRD5, GAS6, WNT10B, CTNNB1, BMP4, SLC25A20, PHPT1, TESK1, NID1, CCL19, SEMA7A, NDNF, GAS2L1, KCNK17, CLDN11, LPL, OSGEPL1, SH2D3A, ADORA2A, WNK3

Column: srep19429-s4.xls-tchol-go-Unnamed_151
Caption: Supplementary dataset 3
Genes (39): MAG, ASIC1, HBEGF, SYT12, PPA1, CBY1, MT3, KCNS3, KCNJ10, SLC39A3, AMZ2, TAMALIN, MYOT, CAPRIN1, COL7A1, CD38, TBX20, CAPRIN2, POTEF, LAG3, PTGIR, DLG4, B4GALNT1, NPC2, ODC1, PACSIN3, HESX1, PLEKHG4, MYO1G, CCL8, FOXA2, KCNJ4, PYGO1, SLC17A7, FHOD1, LILRB1, TGFB3, NPTN, FGFR1

Column: srep19429-s4.xls-tchol-go-Unnamed_152
Caption: Supplementary dataset 3
Genes (38): NPEPPS, LHX1, KCNA2, RPS6KB1, ARHGEF25, GJA1, PHKB, SEMA7A, S100B, PLEKHG4, RAB3B, MAP3K13, PHETA1, SOX2, SREBF1, CCDC80, ANO1, MYL1, HCRT, KCNN4, COL3A1, SGPL1, CDK5, CAMK2N1, ILK, TNK1, TWF2, TTL, BAMBI, SPNS1, ELANE, CNR1, ANKRD1, HOXA1, PCTP, TOLLIP, P2RX1, SLC39A9

Column: srep19429-s4.xls-tchol-go-Unnamed_153
Caption: Supplementary dataset 3
Genes (36): SLC39A13, NPTN, CCL7, POU4F1, GJA1, MME, UGT8, SNTA1, WT1, FZD9, ARHGEF25, DLG4, BMP7, CCL21, BTG2, CHN1, NF1, WEE2, ADIPOQ, ITGA6, TPCN2, KLRK1, FGF4, KCNN4, SORT1, FAIM2, GLRB, SIPA1, GABRA5, MCOLN1, NRBP1, ARHGEF1, CALB1, ADRA2A, NLGN2, MLST8

Column: srep19429-s4.xls-tchol-go-Unnamed_154
Caption: Supplementary dataset 3
Genes (36): HCN4, PIK3CA, CLTB, LYN, CLIC6, PRPS1L1, PRX, ASIC1, LRFN1, KCTD12, IL6, OVOL1, CD276, PARD6A, EDF1, CDKN2D, TAF2, HDGF, HEXB, SSH2, STAB1, TIMP2, SCN1B, OXT, KCNMB4, CCL24, ATG5, IRX3, TGFB3, IL6R, DLG4, ULK1, LAMC1, SLC39A5, ARHGEF1, ARHGAP27

Column: srep19429-s4.xls-tchol-go-Unnamed_155
Caption: Supplementary dataset 3
Genes (36): BTG2, CX3CL1, DLG4, RHOA, NKX2-6, DPYSL3, KCNMB4, MAPT, GRIK5, P2RX4, BMP4, YWHAG, SLC39A9, DRD4, CDC20, XCR1, LAMP1, CD8A, RASGRP2, ARHGEF39, MAP3K12, KCNE3, SSPN, ZP3, CAMK2G, STARD4, FGF9, IFNG, CLDN19, MARCO, AQP2, HES1, SCN1B, ATP6V0D1, MMP15, ANGPT2

Column: srep19429-s4.xls-tchol-go-Unnamed_156
Caption: Supplementary dataset 3
Genes (35): CDK5, CCL24, NRGN, LIM2, ARG2, ADORA2A, KCNK2, EDNRA, TPRG1L, IDI1, WNT7B, ACTA1, SERTAD3, NHERF2, PLXNA1, TGFBR1, CCL3, CAP1, SRF, ARHGEF39, THBS3, KCNJ8, STARD5, GABRR3, ADIPOQ, THBS1, NOD2, DAPK3, FOXA1, ERRFI1, CCL19, CD63, MCOLN1, GALR2, ADAM15

Column: srep19429-s4.xls-tchol-go-Unnamed_157
Caption: Supplementary dataset 3
Genes (35): KDR, CEL, FAP, DHCR7, SLC39A5, NAB1, OPHN1, EDNRA, CD151, TPCN2, CAPRIN2, NPTN, MYL3, CRACR2B, NLGN2, PPP3CB, SCAMP5, DVL3, IKBKB, MAPK8IP2, POSTN, NR1H2, PTK2, HNF1A, CALB1, MAP3K6, NEUROD2, ZACN, AVPR1A, C1QTNF2, HCN2, CATSPERD, DGUOK, EIF2B5, PTPRC

Column: srep19429-s4.xls-tchol-go-Unnamed_158
Caption: Supplementary dataset 3
Genes (31): ACTN4, GABRA6, PYGO1, TBXA2R, CHRNE, MRTFB, TGFB3, XCR1, KCNH6, FZD1, SNTA1, MARCKSL1, AQP2, TNFRSF13C, THOP1, HAPLN2, GIPC1, PPP3CB, CCL5, CLTA, SCN1B, NCDN, SDCBP, ZNF703, PI4K2A, KCNJ8, MYL6B, SPNS2, NISCH, ACVRL1, APOE

Column: srep19429-s4.xls-tchol-go-Unnamed_159
Caption: Supplementary dataset 3
Genes (31): CTTN, PGLYRP4, CCL19, ILK, CTSV, PTCD2, FGFRL1, STXBP1, MAST1, KCNE3, GSK3A, GJD3, PRR7, KCNV1, CYP1A2, LHX1, BBC3, APOC2, IL1A, PLLP, NTF4, CD47, SMOC1, TBX20, ADAM29, CACNB3, ROCK2, MT3, SLC6A17, APOE, TRAF3

Column: srep19429-s4.xls-tchol-go-Unnamed_160
Caption: Supplementary dataset 3
Genes (29): KCNC3, PDPK1, FGFR1, MME, KCNH3, POU3F1, SLC8B1, CD22, ADORA2A, CACNG8, RGS14, FFAR1, FGFBP3, CAPZA2, CHRNA2, CDK5, KLK8, FIGNL1, SLC17A6, BMP7, SFTPA1, CHRNE, MSTN, ZMPSTE24, CRACR2B, ARL3, RPL29, TPCN2, VMP1

Column: srep19429-s4.xls-tchol-go-Unnamed_161
Caption: Supplementary dataset 3
Genes (30): IRX3, PEBP1, ADIPOQ, PTK2, PLA2G4F, TGM3, RHOA, P2RX4, TNNI2, HOXD10, CACNB3, IFNG, STXBP5, ENG, SCNN1G, DAG1, LNPEP, KCNC3, HTR3E, SKIL, CDK5, ISLR2, OSR2, AP1G2, TCN1, NPTN, JPH4, FBP1, ITGA10, CEL

Column: srep19429-s4.xls-tchol-go-Unnamed_162
Caption: Supplementary dataset 3
Genes (30): ARRB2, F3, KATNB1, LGI3, CLDN22, C1QTNF5, NPY5R, AQP2, PABPN1, P2RX1, XCL1, CHRNA2, PTN, ADAMTS10, CEP290, CRLF3, ATP11B, MERTK, CACNA1H, NEK6, BMP2, CCL5, CNR1, NLGN2, NODAL, HCRT, CD79A, NDUFV2, LIN7B, SOST

Column: srep19429-s4.xls-tchol-go-Unnamed_163
Caption: Supplementary dataset 3
Genes (29): SRGAP2, HCN4, SOX2, TRPM5, CAPRIN2, CD28, FNBP1L, LAMB1, RAB4A, HCN2, GLTP, ATP11B, CAPN3, BDNF, AEBP1, APLP2, TAOK2, CCL15, CD38, GDF9, WNT7B, PPM1A, ADIPOQ, BMP4, BARHL2, CHERP, BBC3, POU3F3, GRIN3B

Column: srep19429-s4.xls-tchol-go-Unnamed_164
Caption: Supplementary dataset 3
Genes (28): GABRA6, HCN2, ID1, CCDC80, CNR1, SLC25A20, CACNG8, SEMA7A, AFG3L2, BAX, ZNF703, EXOC8, PLAT, CRB3, PRELP, IL6, P2RX2, NOD1, RRAD, STXBP5, EPS15, NKX3-1, SLC22A11, CALB1, SLC8B1, KCNE4, PGM5, EGLN1

Column: srep19429-s4.xls-tchol-go-Unnamed_165
Caption: Supplementary dataset 3
Genes (28): ADSS2, FOXC1, MMP13, CDK5, CATSPER2, ITCH, KCNJ8, GABRG2, CNTF, YWHAG, EIF2B4, CCL23, CCR4, AP1M2, MYL6, DNAJA3, HOXA5, EI24, HTR2B, JPH4, CALCA, MSTN, ABCC9, NPC2, MAG, COL9A2, CALB1, DRD5

Column: srep19429-s4.xls-tchol-go-Unnamed_166
Caption: Supplementary dataset 3
Genes (26): GRIN3B, DLG4, FCGR3A, DVL2, COL6A2, XCL1, CHN1, FOXS1, ARHGEF1, PTCD2, EPN3, P2RX3, LILRB1, CXADR, CDK5, NPEPL1, PCTP, PRG2, THG1L, MDK, CACNG1, DCSTAMP, PML, DNAJA3, PPP1R13L, GABRG2

Column: srep19429-s4.xls-tchol-go-Unnamed_167
Caption: Supplementary dataset 3
Genes (27): DBN1, PALS1, CLSTN1, CDC20, ARL3, DVL1, PF4, CHERP, ZC3H12D, LATS1, NEB, LACRT, ENTPD2, CCL5, KCNJ13, NLGN2, CPB2, STXBP3, KCNA4, SLC24A5, TGFB1I1, CNR1, MYL6B, PEBP1, CD8A, DGAT2, FGF8

Column: srep19429-s4.xls-tchol-go-Unnamed_168
Caption: Supplementary dataset 3
Genes (26): TCHP, CACNB3, MYLK2, TPT1, MYF5, WNT6, SSH2, LTB4R, BPNT1, BCL9L, AAMP, NCDN, NCKAP1L, CDKN2C, DNPEP, NKX2-5, CLIC3, SYT11, THBS1, SRF, CALR, CACNG8, FGF9, OSR2, KCNA3, RGS14

Column: srep19429-s4.xls-tchol-go-Unnamed_169
Caption: Supplementary dataset 3
Genes (26): TWF2, APOE, CACNA1H, TRIP10, CYP27B1, FGFR1, P2RX3, CDC20, ADRA2A, DVL2, HTR2B, RARA, CLPTM1, P2RX1, CST3, GABRR1, TPCN1, WT1, NAPA, SCN1B, HMGCL, CEP290, MAPK8IP2, CTH, CCL8, ADAM17

Column: srep19429-s4.xls-tchol-go-Unnamed_170
Caption: Supplementary dataset 3
Genes (25): MMP19, NISCH, GRIN3B, GABRR1, PTPN1, SSPN, AP2S1, CYSLTR1, MAPT, ADSS1, AKT1, RGS14, SORT1, PTK2, HES1, GGTA1, OMG, HAMP, TFF3, GRM2, CCDC80, CCL2, KCNIP3, MAPK8IP2, POU3F3

Column: srep19429-s4.xls-tchol-go-Unnamed_171
Caption: Supplementary dataset 3
Genes (25): SLC24A5, DVL1, IFNG, KCNA5, ENO3, RHOA, STXBP1, KCNJ4, NKX3-1, PDCD1, UQCRC2, NOD2, CACNG1, PTK2, LAMC1, KCNN4, IGFBP5, PTX3, CPLX3, COL10A1, WT1, SOX4, ZNF146, IKBKB, LIN7C

Column: srep19429-s4.xls-tchol-go-Unnamed_172
Caption: Supplementary dataset 3
Genes (23): CCL5, TNNC1, CCL7, GGT6, AQP11, OXT, EFEMP2, BMP10, KCNC3, STEAP2, EIF2B2, CHRM4, TPT1, KCNA2, OR2C1, PTCD2, APOC1, CACNG8, NPY5R, NT5C3B, FOXC1, ILK, MMP28

Column: srep19429-s4.xls-tchol-go-Unnamed_173
Caption: Supplementary dataset 3
Genes (23): HEXB, DLG4, DOC2B, VIM, PKLR, STAB1, KATNA1, CYP27B1, SYT5, CD38, MAP2K2, CDKN2AIP, FOXS1, PATE4, IL4, APH1A, MYL6, ADAM30, HCN3, C1QL2, JPH4, KCNJ8, PEBP1

Column: srep19429-s4.xls-tchol-go-Unnamed_174
Caption: Supplementary dataset 3
Genes (23): RHOA, NEUROD2, HCN2, FGF9, GP1BA, HDAC2, HCK, KCNA5, TSSK3, FGF8, ADAMTSL5, BCL2L1, P2RX1, GAS1, HTR1D, MMP13, PPP1R13L, SIX1, CNR1, CYSLTR1, ARRB2, KCNA7, VAMP2

Column: srep19429-s4.xls-tchol-go-Unnamed_175
Caption: Supplementary dataset 3
Genes (18): THBS3, CACNB3, MYL7, CDKN1B, F2, WNT1, WNT6, SIX4, PPP3CB, PICK1, COLEC10, CD79A, MYLK2, F2RL1, FGA, SOD2, CALB1, KLK8

Column: srep19429-s4.xls-tchol-go-Unnamed_176
Caption: Supplementary dataset 3
Genes (19): SCAMP5, KCNN4, OPHN1, WT1, BDNF, CBFA2T2, PML, SLC17A7, XCL1, NKX2-5, FGG, GGTLC2, C1QL4, DLD, LAMB2, SRF, POSTN, DLG4, GABRA5

Column: srep19429-s4.xls-tchol-go-Unnamed_177
Caption: Supplementary dataset 3
Genes (16): IL7R, PLAT, CACNG8, ILK, PHETA2, LRFN1, BEST4, P2RX3, DVL1, CDC20, HES1, DAG1, RALB, LMNA, HAPLN2, IRF8

Column: srep19429-s4.xls-tchol-go-Unnamed_178
Caption: Supplementary dataset 3
Genes (16): SSPN, COL10A1, CACNG1, UGT8, FGFRL1, SRF, CAMK2G, GGT7, TP53TG5, SKIL, SOX4, DRD5, CAV2, PLD2, PIK3C2A, KCNC3

Column: srep19429-s4.xls-tchol-go-Unnamed_179
Caption: Supplementary dataset 3
Genes (16): FOXC1, MYL12B, TCHP, MAPK8IP2, MFAP2, AP1M1, LILRB2, BARHL2, LGI4, GABRR3, P2RX3, GABRA5, FGFBP3, AQP11, CD19, PTX3

Column: srep19429-s4.xls-tchol-go-Unnamed_180
Caption: Supplementary dataset 3
Genes (16): LAMB2, ZACN, SYNGR3, NTSR2, CEL, NISCH, MYLK2, APH1A, CDKN2A, GRIN3B, RAB2B, AVIL, FOXS1, DBN1, CACNA1H, FGA

Column: srep19429-s4.xls-tchol-go-Unnamed_181
Caption: Supplementary dataset 3
Genes (15): CACNA1H, LGI3, GAD2, FGG, MYLK2, AKT1, SOST, AFG3L2, WNK3, ING5, STXBP1, GABRR3, SIX1, OTOL1, SNTA1

Column: srep19429-s4.xls-tchol-go-Unnamed_182
Caption: Supplementary dataset 3
Genes (14): CCL15, CATSPER2, DBN1, AHSG, MFAP1, NAPA, P2RX3, CLTC, SIX4, CALCA, PRR7, MED1, STXBP1, TCAP

Column: srep19429-s4.xls-tchol-go-Unnamed_183
Caption: Supplementary dataset 3
Genes (13): C1QTNF9B, BBC3, LAMB2, DAG1, KCNC3, FGFR1, MYL9, CCL2, CACNG1, PRELP, WT1, DOC2A, CACNG8

Column: srep19429-s4.xls-tchol-go-Unnamed_184
Caption: Supplementary dataset 3
Genes (10): CCL23, PIK3C2A, HTR3E, KCNJ13, PEBP1, BMP10, IP6K2, CPLX3, SNX17, CNTF

Column: srep19429-s4.xls-tchol-go-Unnamed_185
Caption: Supplementary dataset 3
Genes (11): KCNA3, CYP27B1, GAD2, CACNA1H, AVP, VGLL2, EDN3, PRG2, ARHGEF1, ARRB2, SLC17A7

Column: srep19429-s4.xls-tchol-go-Unnamed_186
Caption: Supplementary dataset 3
Genes (9): EIF2B5, KLK8, CCL5, FKBP4, LIN7B, MYLK3, GH1, MYOT, KCNA5

Column: srep19429-s4.xls-tchol-go-Unnamed_187
Caption: Supplementary dataset 3
Genes (10): GALR2, TWF2, CACNG8, AAMP, CCK, APOC2, CALR, PATE4, MAL, GRIN3B

Column: srep19429-s4.xls-tchol-go-Unnamed_188
Caption: Supplementary dataset 3
Genes (8): GAS1, FGFR1, TNNC1, FXYD1, BDNF, HTR2B, NEUROD2, OMG

Column: srep19429-s4.xls-tchol-kegg-Unnamed_8
Caption: Supplementary dataset 3
Genes (16): CTNNA2, MAP2K3, NCK1, PRKCB, ANAPC11, SCD5, GLB1, ABCC1, FN1, ABL2, PSD3, GUCY1A2, ST6GALNAC3, APOA5, ITGAL, TPM1

Column: srep19429-s4.xls-tchol-kegg-Unnamed_9
Caption: Supplementary dataset 3
Genes (22): ADCY1, THBS4, MYH4, PRKCB, SCD5, ABL2, ABCA1, GLB1, VCAN, AMPH, ACOT2, CAMK2D, ITGAL, XDH, FHIT, CACNG2, GUCY1A2, ITPR2, DNAJC6, CTNNA2, GAA, ABLIM2

Column: srep19429-s4.xls-tchol-kegg-Unnamed_10
Caption: Supplementary dataset 3
Genes (25): MYH4, SLC27A4, ST8SIA5, ADCY5, FADS1, ITPR2, SMAD6, NCK1, PGM2, CALML6, COL11A2, ABCB1, KCNMA1, EPB41L2, CAMK2D, CACNA1S, EGF, ADCY1, NRXN1, MYL11, THBS4, PLCB1, FCER1G, DPYSL5, VAV3

Column: srep19429-s4.xls-tchol-kegg-Unnamed_11
Caption: Supplementary dataset 3
Genes (28): CTNNA2, MYH8, ADCY5, ROBO2, CHRM5, MYL11, LDLRAP1, CACNG3, PLCD3, RASSF5, CDH4, ABCG1, EGF, PRKCE, ANAPC4, ITPR2, ITGB1, CTNNA3, VAV3, ST3GAL1, APOA2, PLCB1, ADCY1, CAMK2D, RYR3, COL11A2, FADS2, GALK2

Column: srep19429-s4.xls-tchol-kegg-Unnamed_12
Caption: Supplementary dataset 3
Genes (29): ITGB1, PRKCE, PLCB1, COL11A2, ABCG5, CALML6, MYH8, HK2, VAV3, NEDD4, PLA2G4A, NRG3, ADCY1, MYH13, CACNG3, ACOX3, NFASC, PLCD3, ITGB6, CACNA1A, ADCY5, PAPSS1, ST8SIA1, APOA1, SOS1, IGF1, ADCY2, CACNA1S, SLIT2

Column: srep19429-s4.xls-tchol-kegg-Unnamed_13
Caption: Supplementary dataset 3
Genes (30): CAMK2D, CALML6, RXRB, PDE3A, EGF, COL5A1, PLA2G4A, ST3GAL5, NTNG1, EIF4G1, NRG2, SOS1, LPAR1, NEGR1, CRKL, RYR3, FGF2, GRM1, CACNA1S, SERPINB4, VAV3, ADCY2, ITGB1, FHIT, INPP4B, SCD, ITGB6, ADCY5, MYH13, PFKP

Column: srep19429-s4.xls-tchol-kegg-Unnamed_14
Caption: Supplementary dataset 3
Genes (30): IGF1, RELN, PLA2G4A, SOS1, PDE4D, ADCY1, GCK, CACNG3, CACNA1A, GRM1, PPP1R12A, ITGB6, DNM1L, FABP6, E2F3, ANAPC4, ACOX1, CAMK2B, ITGB1, HLA-B, ST3GAL2, ADCY5, EGF, C9, MYH11, EXOC3, ABCD2, CDC23, CD34, PLCE1

Column: srep19429-s4.xls-tchol-kegg-Unnamed_15
Caption: Supplementary dataset 3
Genes (30): ITGB1, ITGAE, CALML6, GRK5, ACOT7, PPP1R12A, OCLN, ACOX2, CAMK2D, COL5A1, SDC2, NTN4, IGF1, PRKCG, ABCC6, PIP5K1A, CDC27, HLA-B, ADCY2, MAP2K6, EGF, G6PC2, ST6GALNAC5, DOCK1, E2F3, GRM1, PLCZ1, MYL11, ERBB4, CACNB2

Column: srep19429-s4.xls-tchol-kegg-Unnamed_16
Caption: Supplementary dataset 3
Genes (33): DNM1, MAPK9, MYH11, PRKG1, EGF, ADCY2, CHRM5, ABCA8, EGFR, PCK1, RASGRF1, PRKCG, IGF1, NRG1, GRK3, HLA-B, JUP, DGKG, SGCG, ADCY5, TNR, PPP3CA, ELOVL6, CDC23, PLXNA2, CAV3, C8B, MYH10, KCNQ1, PFKL, ITGB6, ST6GALNAC4, PDE3A

Column: srep19429-s4.xls-tchol-kegg-Unnamed_17
Caption: Supplementary dataset 3
Genes (33): CDC25B, CHP2, PIK3R5, PLA2G4A, EGFR, ADCY1, ABCA4, CRKL, IGF1, ARPC1A, CST2, MYH2, ELOVL5, DAB2, DGKB, MMP1, LRRC4C, CTNNA3, KCNJ15, COL6A6, EGF, ITPR3, MYH10, SGCG, CACNA2D3, IL12A, UGP2, CDC27, AK5, CBLB, ITGB1, ADCY5, MAPK8

Column: srep19429-s4.xls-tchol-kegg-Unnamed_18
Caption: Supplementary dataset 3
Genes (31): ABLIM1, MAPK9, FADS2, ABCB4, ITPR3, SELE, HEXA, PLCZ1, GRID2, ITGA8, ACOT4, URAD, VAV1, SOS1, ADCY2, PXN, PIK3R5, ITGB1, PRKCE, CALML6, ERBB4, SERPINB3, PDGFC, SGCG, SGCD, ITGB6, PRKCA, MS4A2, PGM1, CACNB2, CACNA2D3
